Paper: PMC9609929
Gene lists read by software from the paper's tables and supplementary files (Rummagene). Names were converted to human gene symbols, whatever the organism studied; row order is not kept.

Column: polymers-14-04298.nxml--Formulation
Caption: shown in Figure 1. A list of formulations and their components is shown in **Table 1**  Composition of different formulae of FLBFDOFsHPCF1F2F3F4F5F6F7F8F9F10F11F12F13F14F15Optimized (F16)
Genes (10): ATP5PF F10 F11 F12 F2 F3 F5 F7 F8 F9
